Gene lists read by software from the paper's tables and supplementary files (Rummagene). Names were converted to human gene symbols, whatever the organism studied; row order is not kept.

Genes (29): ANXA3, APC, AR, AURKA, AZGP1, BRAF, CAMKK2, CDH1, CLU, CRISP3, GOLM1, GSTP1, HPN, IL6, IMPDH2, KLK2, KLK4, MAP3K5, MKI67, MMP26, MMP9, PDIA3, PSCA, RARB, RASSF1, SPINK1, TERT, TGFB1, TIMP4
Column: ijms-14-12620.nxml--Gene
Caption: on published data referring promising DNA, RNA, miRNA, protein and metabolite based urine biomarkers (**Table 1**)  Summary of PCa biomarkers in the literatureAMACR (P504)ANXA3APCARAURKAAZGP1BRAFCAMKK2CDH1CLUCRISP-3EPCAEPCA-2FOLH1/PS MAGOLM1GSTP1HPNIL-6IMPDH2KLK2KLK3 (PSA)KLK4MAP3K5MKI67MMP26MMP9OR51E2/PS GRPAPPCA3PDIA3PSCARARBRASSF1ASarcosineSPINK1TERTTGFB1TIMP4TMPRSS2:E RGPLAU and UPAR

Paper: PMC3709804
